Paper: PMC3219974
Source: Rummagene, which extracts columns of genes from supplementary tables. Genes are given as human symbols even where the study used another organism, and not in the table's order.

Column: gb-2011-12-5-r52-S1.XLS-Supporting_Table_S5-Regions_with_enriched_probe_coverage
Caption: chimpanzee and rhesus macaque. We used two recently published CNV discovery studies in humans [**1**]  Additional file 1Supporting tables. The tables of the CNVs considered in the study and summaries of additional analyses  Click here for file
Genes (11): IFNG, CCL3L1, CCR2, IL10, APOBEC3G, CCL2, CCR5, TRIM5, CXCL12, PRRC2A, CCL5
